Source: Rummagene, which extracts columns of genes from supplementary tables. Genes are given as human symbols even where the study used another organism, and not in the table's order.

Genes (763): A2M, AAK1, ABCA1, ABCB1, ABCC9, ABCD3, ABCG2, ABL2, ACER2, ACER3, ACSL5, ACTB, ACTN4, ACTR2, ADAMTS1, ADAMTS9, ADGRB3, ADGRL2, ADGRL4, AFDN, AFF1, AGAP1, AGFG1, AGO2, AHI1, AHNAK, AKAP12, AKAP13, ALG13, ANGPT2, ANGPTL4, ANKH, ANKIB1, ANKRD10, ANKRD12, ANKRD13C, ANKRD17, ANKRD28, ANKRD44, ANO2, ANO6, ANXA2, APBB2, APOLD1, APP, ARB2A, ARFGAP3, ARHGAP26, ARHGAP29, ARHGEF12, ARHGEF7, ARID4B, ARIH1, ARL13B, ARL15, ARL17B, ARMC8, ARRDC3, ARSG, ASCC3, ASH1L, ASRGL1, ASXL1, ATAD2B, ATF2, ATF6, ATP10A, ATP11A, ATP7B, ATXN2, BACE2, BACH1, BACH2, BAZ1A, BAZ2B, BBS9, BCL6, BCLAF1, BIRC6, BNIP2, BNIP3L, BOC, BPTF, BRAF, BRD4, BSG, BTBD9, C11orf96, C1GALT1, CA2, CACNA1C, CADM2, CALD1, CAMK2D, CAMSAP2, CAMTA1, CAPZB, CAST, CCDC149, CCDC50, CCDC85A, CCND3, CCNI, CCNT2, CCNY, CCSER1, CD59, CD99, CDC27, CDC42BPA, CDH23, CDK14, CDKN1A, CDYL2, CEBPD, CELF2, CEP112, CERK, CFDP1, CFH, CFLAR, CHD1L, CHD6, CHIC2, CHST15, CHSY1, CLDN5, CLIC4, CLINT1, CLIP1, CLOCK, CLTC, CMIP, CMSS1, CNOT2, CNTLN, CNTNAP2, CNTNAP3B, COBLL1, COL18A1, COL4A1, COL4A2, COL4A4, COLEC12, COP1, CP, CPNE8, CPSF6, CPT1A, CRBN, CREBBP, CREM, CRIM1, CRISPLD2, CRTC3, CRYBG3, CSGALNACT1, CSNK1A1, CSNK1G3, CTNNA1, CUL1, CUL3, CUX1, CXCL12, CYTH1, DAB2IP, DACH1, DCAF6, DCLK1, DDX17, DDX5, DENND4A, DEPP1, DGKH, DIPK2B, DISC1, DKK2, DLC1, DLG1, DLGAP1, DNAJC5, DTNBP1, DUSP1, DYM, DYNC2I1, EBF1, ECE1, EDEM3, EDN1, EEF1A1, EGFR, EIF3J, ELF2, ELL2, ELOVL7, EMP1, ENSA, ENTPD1, EPB41L4A, EPC1, EPHA4, ERG, ERO1A, ESYT2, ETS2, ETV6, EXOC2, EXOC6B, FAM13A, FAM193A, FANCL, FARP1, FAT4, FER, FERMT2, FGD5, FGFR1OP2, FKBP1A, FKBP5, FMNL3, FNDC3A, FNDC3B, FOSL2, FOXN3, FOXO1, FRMD4A, FRMD4B, FRY, FYN, G3BP1, GADD45B, GALNT15, GALNT18, GAPDH, GARRE1, GBE1, GIGYF2, GJA1, GLIS3, GNA13, GNB4, GOLGA4, GPM6A, GPR85, GRAMD2B, GRB10, HACE1, HADHB, HDAC4, HEG1, HERC1, HERC2, HERC4, HERPUD1, HES1, HIF1A, HILPDA, HIPK3, HIVEP1, HIVEP2, HK1, HLA-E, HMGB1, HNRNPA3, HNRNPC, HOOK3, HSP90AA1, HSPA1A, HSPA1B, HSPB1, HSPH1, ID1, ID3, IER2, IFI16, IFI44L, IFITM2, IFITM3, IFNGR1, IGF2R, IL13RA1, IL18R1, IL33R, IL4R, IMMP2L, IQGAP1, IQSEC1, IRAK3, ITCH, ITGA1, ITGAV, ITM2A, JADE1, JAK1, JMJD1C, KALRN, KANSL1, KAT6A, KATNBL1, KCNE4, KCNIP4, KCNT2, KCTD12, KCTD8, KDM4C, KIF1B, KLF12, KLF2, KMT2C, KMT2E, LAMA3, LAMC1, LARGE1, LARP1B, LDB2, LDLRAD3, LDLRAD4, LHFPL6, LIMCH1, LIMK2, LMO2, LPL, LPP, LRCH1, LRMDA, LRRC32, LRRFIP1, LSM14A, LSS, MACF1, MAFF, MAGI1, MAN1A2, MAP2K6, MAP3K20, MAP4K5, MAPK1IP1L, MARCHF7, MBD2, MBD5, MCC, MCTP1, MDM4, MEF2A, MEF2C, MFAP3, MGAT4A, MGAT5, MIA2, MID1, MIER1, MIPOL1, MON2, MOSMO, MPDZ, MPRIP, MRTFB, MSRA, MT-ATP6, MT-ATP8, MT-CO2, MT-CO3, MT-CYB, MT-ND1, MT-ND2, MT-ND3, MT-ND4, MT-ND4L, MT-ND5, MT1M, MT1X, MT2A, MTHFD1L, MTR, MTUS1, MYL6, MYO1E, MYO9A, MYOF, MYRIP, N4BP2L2, NALF1, NAMPT, NAP1L1, NAV2, NBAS, NBDY, NBEAL1, NCALD, NCOA7, NCOR1, NCOR2, NEDD4, NET1, NF1, NFAT5, NFIB, NGLY1, NHERF2, NID1, NIPBL, NKAIN2, NLK, NPAS2, NPIPB5, NR3C2, NR4A1, NRF1, NRG3, NT5C2, NUCKS1, NUP98, NXN, ODF2L, OGA, OGT, OSBPL10, OSBPL8, OSMR, P4HA1, PAM, PANK3, PAPOLA, PARD3, PARVB, PCBP3, PCNX1, PDCD6IP, PDE10A, PDE3A, PDE7B, PDE8A, PDK1, PDK4, PDLIM5, PDS5A, PDXK, PDZD2, PECAM1, PELI1, PER3, PHACTR1, PHC2, PHF10, PHF20L1, PHF21A, PHIP, PHLPP1, PIAS1, PIAS2, PIBF1, PICALM, PIK3CA, PITPNB, PITPNC1, PITPNM2, PKP4, PLCB4, PLEKHA7, PLEKHG1, PLIN2, PLOD2, PLSCR1, PLSCR4, PNISR, POGZ, PON2, PPARD, PPP2R5C, PPP3CA, PPP4R2, PPP4R3B, PRKAG2, PRKAR1A, PRKCA, PRKCE, PRKD3, PRKG1, PRPF40A, PRRC2C, PSEN1, PSMD1, PSMF1, PSPC1, PTAR1, PTBP2, PTEN, PTK2, PTPN12, PTPRA, PTPRB, PTPRD, PTPRG, PUM2, PXN, RAB5A, RAB7A, RAC1, RAF1, RALGAPA2, RAMP2, RANBP17, RAP1B, RAPGEF4, RASA2, RASAL2, RB1CC1, RBM17, RBM26, RBM33, RBM6, RBMS1, RBMS2, RBMS3, RBPMS, RECK, REEP3, RELL1, RERE, REV3L, RFTN1, RFX3, RHOJ, RNF111, RNF144B, RNF145, RNF152, RNF169, RNF19A, RNF217, ROCK2, RPGR, RPL10, RPL10A, RPL12, RPL13, RPL14, RPL19, RPL21, RPL23A, RPL27A, RPL28, RPL29, RPL3, RPL32, RPL34, RPL35, RPL36, RPL37, RPL37A, RPL38, RPL39, RPL41, RPL9, RPLP1, RPLP2, RPRD1A, RPS11, RPS12, RPS15, RPS16, RPS18, RPS19, RPS2, RPS23, RPS24, RPS25, RPS27A, RPS3A, RPS6, RPS6KC1, RPS7, RPS8, RPS9, RPSA, RREB1, RSRP1, RUFY3, RUNDC3B, RYR3, S1PR1, SAMD4A, SASH1, SBF2, SCAF11, SCAPER, SCARB1, SDCBP, SEC14L1, SEC24B, SEMA6A, SEMA6B, SENP5, SERGEF, SERINC5, SESN1, SESTD1, SETD5, SFMBT2, SGIP1, SH3BP4, SH3RF1, SHOC2, SIK3, SIPA1L2, SLC16A1, SLC16A6, SLC19A3, SLC1A1, SLC22A23, SLC26A2, SLC30A7, SLC35F5, SLC39A10, SLC4A7, SLC6A13, SLC7A5, SLCO1A2, SLCO3A1, SLCO4A1, SMAD7, SMAP1, SMARCA2, SMARCC1, SMG1, SNRK, SNX9, SOCS3, SOD2, SORBS1, SORT1, SOS2, SPAG9, SPARCL1, SPC25, SPOCK2, SRARP, SREK1, SRPK2, SRSF4, SSBP2, SSH1, SSH2, ST6GAL1, ST6GALNAC3, STAG1, STARD13, STARD4, STAT3, STAU2, STC1, STK3, STOX2, STRN3, STX12, STXBP5, STXBP6, SUSD6, SVIL, SWAP70, TAF1, TAGLN2, TAMALIN, TANK, TASOR, TASOR2, TBC1D8, TBCA, TCF7L2, TEAD1, TENT2, TET2, TFG, THRAP3, TIAM2, TIMP3, TM4SF1, TMCC1, TMED10, TMEM131, TMEM165, TMSB10, TNFSF10, TNKS, TNKS2, TNPO1, TNS1, TPM1, TPM3, TPM4, TPT1, TRAF3IP2, TRIM22, TRIO, TRIP12, TRPC4, TSC22D1, TSC22D2, TSHZ2, TSPAN14, TTBK2, TTC17, TTC7B, TTLL5, TUBA1B, TUBB, TUBB6, U2SURP, UACA, UBA6, UBE2D3, UBE2E2, UBE2H, UBE2R2, UBQLN1, UBR5, UBXN4, UGP2, UPF2, UPP1, USP15, USP24, USP32, USP34, USP47, USP53, UTY, VAPA, VGLL4, VMP1, VPS13D, VWF, WAC, WDR82, WIPF1, WNK1, WTAP, XAF1, XRN2, YBX1, YBX3, YME1L1, YTHDC1, YWHAE, YWHAZ, ZBTB38, ZCCHC2, ZCCHC24, ZEB1, ZFC3H1, ZFPM2, ZFYVE28, ZMYM2, ZMYND11, ZMYND8, ZNF207, ZNF292, ZNF385D, ZNF609, ZNF638, ZNF718, ZNF721, ZNF83
Column: 41586_2025_9534_MOESM3_ESM.xlsx-Supplementary_Table_11-Unnamed_9

Genes (782): A2M, ABCA1, ABCB1, ABCC4, ABCD3, ABCG2, ACER2, ACER3, ACOX1, ACSL5, ACTN1, ACVR1, ADAMTS9, ADD1, ADGRL4, ADIPOR2, AFDN, AFF1, AFF3, AGFG1, AGTPBP1, AHNAK, AKAP12, AKAP13, AKT3, ALG13, ALPK1, ANGPT2, ANGPTL4, ANKIB1, ANKRD10, ANKRD12, ANKRD13C, ANKRD17, ANKRD28, ANKRD33B, ANKRD37, ANKRD44, ANKS1A, ANO2, ANO6, ANXA2, AP3S1, APBB2, APOLD1, ARAP2, ARB2A, ARFGEF1, ARFGEF2, ARHGAP26, ARHGAP29, ARHGEF12, ARHGEF7, ARID1A, ARID1B, ARID4B, ARL17B, ARL5B, ARMC8, ARMCX4, ARRDC3, ASAP1, ASH1L, ASRGL1, ATAD2B, ATF2, ATF6, ATG2B, ATP11A, ATP11B, ATP1A1, ATP1A2, ATP7B, ATP9B, ATXN2, AUH, AVL9, B2M, BABAM2, BACE2, BACH1, BAZ2B, BBS9, BCAR3, BCR, BHLHE40, BIRC6, BNIP3L, BPTF, BRAF, BRD4, BRWD1, BRWD3, BSG, BST2, BTAF1, BTBD9, BTG2, C1GALT1, C1orf54, CA4, CADPS2, CALM1, CAMK2D, CAMTA1, CARHSP1, CAST, CCN1, CCNH, CCNL1, CCNT2, CCNY, CCSER1, CD109, CD320, CD46, CD55, CD59, CD99, CDC27, CDC42BPA, CDKAL1, CDKN1A, CDYL2, CEBPD, CELF1, CELF2, CEP112, CERK, CFH, CFLAR, CHD1L, CHD6, CHIC2, CHKA, CHSY1, CLASP1, CLDN5, CLEC16A, CLINT1, CLIP1, CLOCK, CMIP, CMTM8, CNKSR3, CNOT2, CNOT6L, CNTNAP3B, COL18A1, COP1, COX4I1, CP, CPD, CPNE8, CPSF6, CPT1A, CRBN, CREM, CRIM1, CRTC3, CRYBG3, CSNK1A1, CSNK1G3, CTNNA1, CTNNA2, CTTNBP2NL, CUX1, CWF19L2, CXCL12, CYLD, DAP, DARS1, DCAF6, DCLK1, DDX17, DDX5, DENND1A, DENND3, DENND4A, DENND4C, DEPP1, DERA, DGKH, DHRSX, DLG1, DMXL1, DNAJB1, DNAJC1, DNM2, DOCK1, DOCK6, DOCK9, DPYD, DYM, DYNC2I1, DYNLL1, DYRK1A, EBF1, ECE1, ECPAS, ECT2, EDN1, EGFL7, EGFR, EGLN1, EIF1, ELF2, ELK3, ELL2, ELMO1, ELOVL7, EMCN, EMP1, EMP2, ENSA, EPB41L4A, EPS15, ERC1, ERG, ERO1A, ESYT2, ETS1, ETV6, EVA1C, EXOC2, EXOC4, EXOC6B, FAM135A, FARP1, FAT4, FBXL17, FBXL20, FBXL5, FCHO2, FER, FGD5, FKBP1A, FKBP5, FLT1, FMNL2, FN1, FNDC3B, FOSL2, FOXO1, FRY, FTH1, FTO, FYN, FZD6, GADD45B, GALNT15, GALNT18, GAPDH, GBE1, GCC2, GFOD1, GGT5, GIGYF2, GJA1, GLIS3, GNA13, GNAQ, GOLGA4, GPATCH8, GPCPD1, GPM6A, GPR85, GRAMD2B, GRB10, GRM3, H2AC6, HACE1, HDAC4, HDAC8, HEG1, HERC1, HERC4, HERPUD1, HGSNAT, HIF1A, HIF3A, HILPDA, HIPK3, HIVEP1, HIVEP2, HNRNPC, HOOK3, HSP90AA1, HSP90AB1, HSPA1A, HSPA1B, HSPA8, HSPB1, HSPE1, HSPH1, HYCC1, ICA1, ID1, ID3, IER2, IFI16, IFI27, IGFBP3, IL18R1, IL33R, IL4R, IQSEC1, IRAK3, ITCH, ITGA1, ITGA2, ITGAV, ITM2A, ITM2B, ITPR2, JAK1, JAK2, JMJD1C, JUN, KALRN, KANSL1, KAT6A, KCNMB4, KCTD8, KDM4C, KDM6A, KIAA1549, KIF1B, KMT2A, KMT2C, KMT2E, LAMA4, LAMA5, LCORL, LDB2, LDLRAD3, LEPR, LIMS1, LMBR1, LMO2, LPP, LRBA, LRCH1, LRP11, LRRC32, LRRC8B, LRRFIP1, LRRFIP2, LSS, MAGI3, MAN2A1, MAP2K4, MAP2K5, MAP3K20, MAP3K5, MAP3K8, MAP4K3, MAP4K5, MAPK14, MARCHF3, MARCHF6, MARCHF7, MBD5, MCC, MCL1, MCPH1, MCTP1, MDM2, MDM4, MECP2, MED13, MED13L, MEF2A, MERTK, METTL15, MFAP3, MGAT4A, MGAT5, MIA2, MID1, MIER1, MON2, MOSMO, MPDZ, MRTFB, MSI2, MT-ATP6, MT-CO1, MT-CYB, MT-ND2, MT-ND3, MT-ND4, MT1X, MT2A, MTA3, MTHFD1L, MTUS1, MYEF2, MYH9, MYO1E, MYO6, MYO9A, MYOF, N4BP2L2, NACC2, NALF1, NAMPT, NAP1L1, NAV2, NBAS, NCALD, NCKAP1, NCOA7, NCOR1, NDUFAF2, NDUFV2, NEBL, NEDD4, NEDD9, NEK3, NEK7, NET1, NF1, NFAT5, NFIB, NFKBIA, NGLY1, NHERF2, NIPBL, NKTR, NLK, NOSTRIN, NPAS2, NPC1, NPEPPS, NPIPB5, NR3C2, NR4A1, NRG3, NUCKS1, NUP98, NXN, ODF2L, OGA, OGT, OSMR, OXR1, P4HA1, PABPC1, PAM, PAPOLA, PAPSS2, PARP14, PARP4, PARVB, PCCA, PCGF5, PCNX1, PDCD6IP, PDE10A, PDE8A, PDK4, PDS5A, PDS5B, PDZD2, PEAK1, PECAM1, PELI1, PELI2, PHC2, PHC3, PHF10, PHF21A, PHIP, PHKB, PHLPP1, PIAS1, PIAS2, PIBF1, PICALM, PIGN, PIK3C2A, PIK3C3, PIK3CA, PIK3R3, PIP4K2A, PITPNC1, PITPNM2, PKP4, PLCB4, PLEKHA7, PLEKHG1, PLIN2, PLOD2, PLPP1, PLPPR4, PLSCR1, PLSCR4, PLXNA2, PNISR, PON2, PPARD, PPM1B, PPP1R12B, PPP2R2A, PPP2R5C, PPP3CA, PPP3CC, PPP4R1, PPP6R3, PRKAG2, PRKCA, PRKCE, PRKD3, PRKN, PRKX, PRSS23, PSMA7, PSMF1, PSPC1, PTAR1, PTBP2, PTGDS, PTK2, PTMA, PTN, PTPN12, PTPN14, PUM2, PXN, RAB1A, RAB21, RABEP1, RABGAP1, RAI14, RALGAPA2, RAMP2, RAP1A, RAP1B, RAPGEF1, RAPGEF4, RARS2, RASA2, RASGRF2, RB1CC1, RBM17, RBM25, RBM26, RBM33, RBM6, RBMS1, RBMS2, RBMS3, RBPJ, RC3H1, RCOR3, REEP3, RELL1, RERE, RERGL, REV3L, RFTN1, RFX3, RGS5, RICTOR, RIMKLB, RIMS2, RIN2, RNF115, RNF144B, RNF145, RNF19A, RNF217, RPGR, RPL36, RPS19, RPS6KA2, RPS6KA3, RPS6KA5, RPS6KC1, RTTN, RUNDC3B, S1PR1, SASH1, SAT1, SBF2, SCAF11, SCAPER, SCARB1, SCMH1, SDK1, SEC14L1, SEC24B, SEMA6A, SEMA6B, SENP5, SENP7, SERINC5, SERPINB6, SESTD1, SETD5, SFMBT2, SGMS1, SGPP2, SH3BP4, SH3D19, SH3GL1, SIK3, SIPA1L2, SKAP2, SLC16A1, SLC16A6, SLC19A3, SLC1A1, SLC1A2, SLC22A23, SLC26A2, SLC2A1, SLC30A7, SLC35F5, SLC38A2, SLC38A5, SLC39A10, SLC4A7, SLC5A4, SLC6A1, SLCO1A2, SLCO3A1, SLCO4A1, SLMAP, SMAD6, SMAD7, SMAP1, SMARCC1, SMC5, SMG6, SMURF2, SNX25, SNX29, SNX9, SOCS3, SOD2, SORBS1, SORBS2, SORT1, SPAG9, SPC25, SPIDR, SPIRE1, SPOCK2, SPOCK3, SPPL3, SRP14, SRPK2, SRSF11, SSBP2, SSH1, SSH2, ST6GAL1, ST6GALNAC3, STAG1, STARD13, STARD4, STAT3, STAU2, STK24, STK3, STRN3, STX12, STXBP6, SULF2, SUMF1, SUSD6, SVIL, SWAP70, SYNE1, SYNE2, SYTL4, TAF1, TAF15, TANK, TBC1D1, TBC1D22A, TBCD, TBCK, TCF12, TCF7L2, TEAD1, TENT2, TFRC, TGM2, TIE1, TIMP3, TLE4, TLK1, TLK2, TMED10, TMEM123, TMEM131, TMEM165, TMEM87B, TMSB4X, TNFSF10, TNKS, TNPO1, TNRC6B, TNS1, TPM1, TPM3, TRIM22, TRIM38, TRIO, TRIP12, TSHZ1, TSHZ2, TSPAN14, TTBK2, TTC17, TTLL5, TUBB6, U2SURP, UACA, UBA6, UBE2D3, UBE2E2, UBE2H, UBE2K, UBE2R2, UBQLN1, UBR1, UBR2, UBR3, UBR4, UBR5, UPP1, USP15, USP24, USP3, USP32, USP34, USP47, USP53, USP9X, UTY, UVRAG, VAPA, VGLL4, VIM, VMP1, VPS13B, VPS13C, VPS13D, VTI1A, VWF, WAC, WDFY3, WDR11, WNK1, WSB1, WTAP, WWP1, WWTR1, XAF1, XRN1, XRN2, YBX3, ZBTB38, ZC3H6, ZFPM2, ZFYVE28, ZMYM2, ZMYND8, ZNF148, ZNF207, ZNF292, ZNF451, ZNF609, ZNF638, ZNF644, ZNF718, ZNF721, ZSWIM6
Column: 41586_2025_9534_MOESM3_ESM.xlsx-Supplementary_Table_11-Unnamed_18

Genes (270): A2M, ABCB1, ABCC9, ABLIM3, ADAMTS6, ADAMTS9, ADD1, ADGRF5, ADIPOR2, AFF3, AKAP12, AKT3, ALPL, ANGPT2, ANKRD37, AP3S1, APOLD1, APP, ARL15, ASAP1, ATP10A, ATP13A3, ATP1A2, B2M, BHLHE40, BSG, CACNA1C, CADPS2, CALD1, CALM1, CAVIN2, CELF2, CFDP1, CHN1, CHSY1, CLU, CMTM8, CNOT6L, COL4A1, COL4A2, COL4A4, COLEC12, CP, CPE, CRIM1, CTNNA2, CTTNBP2NL, CYLD, DCN, DISC1, DLC1, DNAJB1, DNAJC1, DPYD, DUSP1, DYNC2I1, EEF1A1, EIF1, ELMO1, ELOVL7, EMCN, ENTPD1, EPAS1, EPB41L4A, EPS15, ESYT2, EVA1C, FAM13A, FAU, FBXL7, FCHSD2, FERMT2, FKBP5, FLT1, FOXN3, FRMD4A, FTH1, FTL, FUT8, GGT5, GLIS3, GNA14, GPC5, GPCPD1, GPR85, GRM3, GRM8, H3-3A, H3-3B, HDAC8, HES1, HMGB1, HSP90AA1, HSP90AB1, HSP90B1, HSPA1A, HSPA8, HSPB1, HSPD1, HSPE1, HSPG2, HSPH1, IFNGR1, IGFBP3, IMMP2L, INSR, IRAK3, ITGA1, ITM2A, ITPR2, KANK1, KCTD8, KLF2, LAMA3, LAMA4, LAMA5, LEPR, LIMCH1, MAP1B, MAP2K5, MAP3K5, MAP4K4, MARCHF6, ME3, MECP2, MEF2A, MSI2, MT-CO1, MT-CO2, MT-CO3, MT-ND4, MT-ND5, MT1E, MYL6, MYO1B, MYRIP, NACA, NALF1, NBDY, NDRG1, NEBL, NEDD9, NID1, NOVA1, NR4A1, NRP1, NUCLEOLIN, NXN, PARP14, PCBP3, PDE7B, PDGFRB, PDXK, PECAM1, PELI2, PHACTR1, PICALM, PITPNC1, PLCB1, PLPP1, PLXNA2, PNRC1, PPP6R3, PRKCH, PRKG1, PTGDS, PTMA, PTN, PTPRB, QKI, RAPGEF1, RAPGEF4, RBMS1, RBPMS, RGS5, RHOB, RHOJ, RIMKLB, RIN2, RNF152, RNF169, RPGR, RPL10, RPL10A, RPL11, RPL12, RPL13, RPL13A, RPL14, RPL18, RPL19, RPL22, RPL23, RPL23A, RPL24, RPL27A, RPL28, RPL3, RPL30, RPL32, RPL34, RPL41, RPL5, RPL6, RPLP1, RPLP2, RPS11, RPS16, RPS18, RPS23, RPS24, RPS25, RPS26, RPS27A, RPS28, RPS3A, RPS4X, RPS6, RPS7, RPS8, S100A10, SDK1, SEC14L1, SERF2, SGIP1, SGMS1, SGPP2, SKP1, SLC16A1, SLC19A3, SLC1A1, SLC1A3, SLC2A1, SLC52A3, SLC6A1, SLC7A1, SLCO4A1, SMARCA2, SORBS2, SORT1, SRP14, SRSF4, ST6GALNAC3, SUMF1, SVIL, SYNE1, SYNE2, TAMALIN, TAX1BP1, TFRC, TGM2, TM4SF1, TM4SF18, TMSB10, TMSB4X, TPT1, TRPC4, TSHZ2, USP34, VIM, VWF, WSB1, WWTR1, YBX3, YWHAB, ZBTB16, ZCCHC24, ZEB1, ZNF385D, ZNF609
Column: 41586_2025_9534_MOESM3_ESM.xlsx-Supplementary_Table_11-Unnamed_27

Genes (682): A2M, ABCA1, ABCB1, ABCD3, ABCG2, ACER2, ACER3, ACSL5, ACTB, ACVR1, ADAMTS9, ADD1, ADGRL4, ADIPOR2, AFDN, AFF1, AFF3, AGFG1, AGO2, AGTPBP1, AHNAK, AKAP12, AKAP13, AKT3, ALG13, ALPK1, ANGPT2, ANGPTL4, ANKIB1, ANKRD10, ANKRD12, ANKRD13C, ANKRD17, ANKRD28, ANKRD37, ANKRD44, ANKS1A, ANO2, ANO6, ANXA2, APBB2, APOLD1, APP, ARAP2, ARB2A, ARFGEF1, ARFGEF2, ARHGAP26, ARHGAP29, ARHGEF12, ARHGEF7, ARID1B, ARID4B, ARIH1, ARL17B, ARMC8, ARRDC3, ARSG, ASAP1, ASH1L, ASRGL1, ATAD2B, ATF2, ATF6, ATP11A, ATP11B, ATP1A1, ATP7B, ATXN2, B2M, BABAM2, BACE2, BACH1, BAZ2B, BBS9, BCAR3, BCL6, BCR, BIRC6, BNIP2, BNIP3L, BPTF, BRAF, BRD4, BRWD1, BSG, BTAF1, BTBD9, C1GALT1, CADPS2, CALM1, CAMK2D, CAMSAP2, CAMTA1, CARHSP1, CAST, CCN1, CCNH, CCNL1, CCNT2, CCNY, CCSER1, CD109, CD46, CD59, CD99, CDC27, CDC42BPA, CDKN1A, CDYL2, CEBPD, CELF2, CEP112, CERK, CFH, CFLAR, CHD1L, CHD6, CHIC2, CHSY1, CLDN5, CLEC16A, CLINT1, CLIP1, CLOCK, CMIP, CMSS1, CNKSR3, CNOT2, CNOT6L, CNTNAP3B, COL18A1, COL4A2, COP1, CP, CPNE8, CPSF6, CPT1A, CRBN, CREM, CRIM1, CRTC3, CRYBG3, CSGALNACT1, CSNK1A1, CSNK1G3, CTNNA1, CTTNBP2NL, CUX1, CXCL12, CYLD, DAB2IP, DARS1, DCAF6, DCLK1, DDX17, DDX5, DENND1A, DENND3, DENND4A, DEPP1, DGKH, DISC1, DLG1, DNAJB1, DNAJC5, DPYD, DUSP1, DYM, DYNC2I1, DYRK1A, EBF1, ECE1, EDN1, EGFR, EGLN1, ELF2, ELL2, ELOVL7, EMCN, EMP1, ENSA, EPB41L4A, EPHA4, EPS15, ERG, ERO1A, ESYT2, ETS1, ETV6, EVA1C, EXOC2, EXOC6B, FAM13A, FARP1, FAT4, FBXL17, FBXL5, FCHO2, FER, FGD5, FKBP1A, FKBP5, FMNL2, FMNL3, FN1, FNDC3B, FOSL2, FOXO1, FRY, FYN, FZD6, GADD45B, GALNT15, GALNT18, GAPDH, GARRE1, GBE1, GIGYF2, GJA1, GLIS3, GNA13, GOLGA4, GPATCH8, GPCPD1, GPM6A, GPR85, GRAMD2B, GRB10, H2AC6, HACE1, HDAC4, HEG1, HERC1, HERC4, HERPUD1, HIF1A, HIF3A, HILPDA, HIPK3, HIVEP1, HIVEP2, HNRNPA3, HNRNPC, HOOK3, HSP90AA1, HSP90AB1, HSPA1A, HSPA1B, HSPA8, HSPB1, HSPH1, ICA1, ID1, ID3, IER2, IFI16, IFITM3, IGF2R, IGFBP3, IL18R1, IL33R, IL4R, IQSEC1, IRAK3, ITCH, ITGA1, ITGA2, ITGAV, ITM2A, ITM2B, JAK1, JMJD1C, JUN, KALRN, KANSL1, KAT6A, KCNIP4, KCTD8, KDM4C, KDM6A, KIAA1549, KIF1B, KLF2, KMT2C, KMT2E, LAMA5, LAMC1, LARP1B, LCORL, LDB2, LDLRAD3, LEPR, LMO2, LPP, LRCH1, LRRC32, LRRC8B, LRRFIP1, LSS, MACF1, MAGI1, MAP2K4, MAP3K20, MAP4K3, MAP4K5, MAPK1IP1L, MARCHF6, MARCHF7, MBD5, MCC, MCPH1, MCTP1, MDM4, MEF2A, MERTK, MFAP3, MGAT4A, MGAT5, MIA2, MID1, MIER1, MIPOL1, MON2, MOSMO, MPDZ, MPRIP, MRTFB, MSI2, MT-ATP6, MT-ATP8, MT-CO1, MT-CYB, MT-ND2, MT-ND3, MT-ND4, MT-ND4L, MT-ND5, MT1M, MT1X, MT2A, MTHFD1L, MTUS1, MYEF2, MYH9, MYO1E, MYO6, MYO9A, MYOF, N4BP2L2, NAMPT, NAP1L1, NAV2, NBAS, NCALD, NCKAP1, NCOA7, NCOR1, NCOR2, NEDD4, NEDD9, NET1, NF1, NFAT5, NFIB, NFKBIA, NGLY1, NHERF2, NIPBL, NLK, NOSTRIN, NPAS2, NPC1, NPIPB5, NR3C2, NR4A1, NRF1, NRG3, NUCKS1, NUP98, NXN, ODF2L, OGA, OGT, OSBPL8, OSMR, P4HA1, PABPC1, PAM, PAPOLA, PAPSS2, PARP14, PARP4, PARVB, PCBP3, PCGF5, PCNX1, PDCD6IP, PDE10A, PDE8A, PDK4, PDLIM5, PDS5A, PDS5B, PDZD2, PEAK1, PECAM1, PELI1, PHACTR1, PHC2, PHF10, PHF21A, PHIP, PHKB, PHLPP1, PIAS1, PIAS2, PIBF1, PICALM, PIK3C3, PIK3CA, PIK3R3, PIP4K2A, PITPNC1, PITPNM2, PKP4, PLCB4, PLEKHA7, PLEKHG1, PLIN2, PLOD2, PLPP1, PLPPR4, PLSCR1, PLSCR4, PLXNA2, PNISR, POGZ, PON2, PPARD, PPP1R12B, PPP2R5C, PPP3CA, PPP4R1, PPP6R3, PRKAG2, PRKCA, PRKCE, PRKD3, PRKX, PRRC2C, PSMF1, PSPC1, PTAR1, PTBP2, PTK2, PTPN12, PUM2, PXN, RAB21, RAI14, RALGAPA2, RAMP2, RANBP17, RAP1A, RAP1B, RAPGEF4, RASA2, RB1CC1, RBM17, RBM25, RBM26, RBM33, RBM6, RBMS1, RBMS2, RBMS3, REEP3, RELL1, RERE, REV3L, RFTN1, RFX3, RGS5, RHOJ, RICTOR, RIMKLB, RNF115, RNF144B, RNF145, RNF152, RNF19A, RNF217, RPGR, RPL28, RPL36, RPRD1A, RPS19, RPS2, RPS6KA2, RPS6KA3, RPS6KA5, RPS6KC1, RPSA, RUNDC3B, RYR3, S1PR1, SASH1, SBF2, SCAF11, SCAPER, SCARB1, SCMH1, SEC14L1, SEC24B, SEMA6A, SEMA6B, SENP5, SERINC5, SERPINB6, SESN1, SESTD1, SETD5, SFMBT2, SGIP1, SGPP2, SH3BP4, SIK3, SIPA1L2, SLC16A1, SLC16A6, SLC19A3, SLC1A1, SLC22A23, SLC26A2, SLC30A7, SLC35F5, SLC38A2, SLC38A5, SLC39A10, SLC4A7, SLC6A1, SLCO1A2, SLCO3A1, SLCO4A1, SLMAP, SMAD6, SMAD7, SMAP1, SMARCC1, SMC5, SNX9, SOCS3, SOD2, SORBS1, SORBS2, SORT1, SOS2, SPAG9, SPC25, SPIDR, SPIRE1, SPOCK2, SPOCK3, SRPK2, SRSF11, SRSF4, SSBP2, SSH1, SSH2, ST6GAL1, ST6GALNAC3, STAG1, STARD13, STARD4, STAT3, STAU2, STC1, STK24, STK3, STRN3, STX12, STXBP6, SULF2, SUSD6, SVIL, SWAP70, SYNE2, TAF1, TAGLN2, TANK, TBC1D1, TBC1D8, TBCD, TCF7L2, TEAD1, TENT2, TFRC, TIE1, TIMP3, TMED10, TMEM123, TMEM131, TMEM165, TMEM87B, TMSB10, TNFSF10, TNKS, TNPO1, TNRC6B, TNS1, TPM1, TPM3, TRIM22, TRIO, TRIP12, TSC22D1, TSHZ2, TSPAN14, TTBK2, TTC17, TTC7B, TTLL5, TUBA1B, TUBB6, U2SURP, UACA, UBA6, UBE2D3, UBE2E2, UBE2H, UBE2K, UBE2R2, UBQLN1, UBR3, UBR4, UBR5, UGP2, UPP1, USP15, USP24, USP3, USP32, USP34, USP47, USP53, UTY, UVRAG, VAPA, VGLL4, VIM, VMP1, VPS13C, VPS13D, VTI1A, VWF, WAC, WDFY3, WDR11, WNK1, WSB1, WTAP, XAF1, XRN1, XRN2, YBX3, ZBTB38, ZC3H6, ZEB1, ZFC3H1, ZFPM2, ZFYVE28, ZMYM2, ZMYND8, ZNF207, ZNF292, ZNF385D, ZNF609, ZNF638, ZNF644, ZNF718, ZNF721
Column: 41586_2025_9534_MOESM3_ESM.xlsx-Supplementary_Table_11-Unnamed_36

Paper: PMC12589125 (part 4 of 14)
